Source: Rummagene, which extracts columns of genes from supplementary tables. Genes are given as human symbols even where the study used another organism, and not in the table's order.

Genes (8): C5 C9 NFASC C6 C4A C3 C2 C7
Column: pone.0262471.s003.xlsx-Sheet1-Unnamed_1; pone.0262471.s003.xlsx-Sheet1-Unnamed_3; pone.0262471.s003.xlsx-Sheet1-Unnamed_5
Caption: after 8 s, and calculate the total score. Climbing index = total score/total number (**S2 Table**)  Drosophila climbing index.(XLSX)  Click here for additional data file

Paper: PMC9165823
